Gene lists read by software from the paper's tables and supplementary files (Rummagene). Names were converted to human gene symbols, whatever the organism studied; row order is not kept.

Genes (8): SP3, SP1, SP6, SP2, SP5, BLOC1S3, SP4, SP7
Column: v1.xml-Table_2-Sample_code; Supplementary_file_1.docx-1-Sample; Supplementary_file_1.docx-2-Sample

Paper: PMC13655095
